Paper: PMC11956498
Source: Rummagene, which extracts columns of genes from supplementary tables. Genes are given as human symbols even where the study used another organism, and not in the table's order.

Column: 12943_2025_2293_MOESM2_ESM.pdf-0-NRAS
Genes (11): ACVR1B, AMER1, APC, BRAF, FBXW7, KRAS, PIK3CA, PTEN, SMAD2, SMAD4, TP53

Column: 12943_2025_2293_MOESM2_ESM.pdf-28-PTEN
Genes (9): RHOA, SERPINE1, SRC, STAT3, TGFB1, TIMP1, TIMP4, TP53, WNT5A
